Paper: PMC6642270
Gene lists read by software from the paper's tables and supplementary files (Rummagene). Names were converted to human gene symbols, whatever the organism studied; row order is not kept.

Column: mmc11.xlsx-Sheet3-PREDICTED_MRNA_TARGETS
Caption: Supplementary Table 4Complete list of putative mRNA targets of miR-125a-5p predicted in silico in locally advanced head and neck cancer
Genes (39): TLCD5, SIRT5, PSMB8, MFN1, ZSCAN29, BCAT1, ERBB3, ELOVL6, GALNT14, IL22RA1, PSTPIP2, RASAL2, DSG2, WARS1, PCTP, LAMC2, ENPEP, PPAT, PARP14, TNFSF4, SLITRK6, SUV39H1, GJB7, NPL, B3GALNT2, IGF2BP3, SP140L, GPC4, CCDC126, VTCN1, EIF5A2, RIT1, FOXD2, EIF4EBP1, LRRC8A, TXNRD1, CARS2, INTS7, MSRB3
